Paper: PMC5684139 (part 1 of 6)
Source: Rummagene, which extracts columns of genes from supplementary tables. Genes are given as human symbols even where the study used another organism, and not in the table's order.

Column: 41467_2017_1747_MOESM7_ESM.xlsx-Ventricular_region-Gene_names
Caption: ventricles (Fig. 4a). As expected, mitochondrial proteins were more abundant in ventricles (p < 10−1**5**)  Supplementary Data 5
Genes (397): AAK1, AASS, ABCB6, ABCB7, ABHD10, ACAA1, ACAA2, ACAD10, ACADS, ACADVL, ACAT1, ACBD5, ACO1, ACO2, ACOT11, ACOT8, ACOX1, ACSL1, ACSS1, ACSS3, ACTC1, ACTN2, ACTN3, ADCY9, ADH5, ADPRHL1, AFG3L2, AK4, AK6, ALDH5A1, ANKRD2, ANKRD28, ANXA3, ARSB, ARVCF, ATP11A, ATP1A3, ATP5F1A, ATP5F1B, ATP5PD, ATP5PF, ATP7A, AUH, BCAT2, BCKDHB, BCKDK, BCL2L13, BDH1, BID, BSG, BTNL9, C1QBP, C6orf136, CA4, CACUL1, CAP2, CARNS1, CCDC167, CD300LG, CD40, CDH2, CEBPB, CEBPZ, CES2, CFL2, CHCHD1, CHCHD3, CHCHD7, CHN1, CIAO2B, CKM, CKMT2, CLIC5, CLPX, CLUH, COA5, COMTD1, COQ10A, COQ8A, COX4I1, COX6B1, CPT1C, CPT2, CPTP, CPVL, CRISPLD1, CS, CTNNA1, CTNNA2, CTNNA3, CTNNB1, CTSD, CUTC, CYB5R1, CYC1, DBI, DBT, DCXR, DDX47, DECR1, DHODH, DHTKD1, DLAT, DLD, DNAJA3, DOCK11, DOCK8, DPYSL4, DSP, DVL1, ECH1, ECHDC2, ECI2, ECSIT, EGFLAM, EMC6, ENO3, EPB41L2, EPDR1, ETFA, ETFB, ETFDH, F3, FABP3, FABP6, FAM78A, FASTKD1, FASTKD2, FASTKD5, FDX1, FDX2, FHL2, FHOD3, FIS1, FLNC, FLYWCH2, FN3K, FRMD5, FXYD1, GALNT7, GFM1, GGA1, GLRX2, GLUL, GMPR, GOLGA7, GON7, GOT1, GOT2, GPATCH4, GPC1, GPI, GPT, GRPEL1, GSTM2, GTF2H2, GTPBP8, GUF1, GYS1, HADH, HADHA, HADHB, HAUS3, HGSNAT, HOMER1, HRC, HSDL2, HSPA8, HSPB6, HSPB7, IAH1, IDH2, ISCA1, ISCU, IVNS1ABP, JUP, KGD4, KIDINS220, KNG1, LACTB, LCLAT1, LDAF1, LDB3, LDHB, LDHD, LETM1, LIFR, LIMCH1, LIN7B, LMO7, LONP1, LPL, LRRC39, LRRN4CL, LRSAM1, LSMEM2, MACROD1, MAOB, MAP2, MAP3K20, MARS2, MASP1, MB, MCCC1, MCCC2, MDH1, METAP1D, METTL15, METTL2B, MIB2, MIMS2, MLH1, MNAT1, MPC2, MPI, MRPL19, MRPL2, MRPL21, MRPL22, MRPL33, MRPL38, MRPL41, MRPL43, MRPL44, MRPL55, MRRF, MTHFS, MTMR3, MTTP, MYBPC3, MYH13, MYH7, MYL2, MYL3, MYL5, MYOM1, MYOM2, MYOM3, NAV1, NCEH1, NDEL1, NDRG4, NDUFA11, NDUFA13, NDUFA2, NDUFA5, NDUFA8, NDUFA9, NDUFAB1, NDUFAF6, NDUFB10, NDUFB3, NDUFB4, NDUFB5, NDUFB6, NDUFS1, NDUFS2, NDUFS3, NDUFS5, NDUFS6, NDUFS7, NDUFV1, NDUFV2, NFU1, NLRX1, NMNAT1, NNT, NOA1, NPHP4, NSUN2, NT5DC1, NTMT1, NUDT6, OCIAD2, OGDH, PALMD, PARP1, PARVB, PCYT2, PDE1C, PDLIM1, PFKFB2, PFKM, PGM1, PGP, PHLDB2, PHYH, PIEZO1, PISD, PITPNM1, PKP2, PLCL1, PLCL2, PLCXD3, PLEC, PLIN2, PLIN5, POMGNT1, PPFIBP1, PPTC7, PRKAG1, PRODH, PRR33, PTBP3, PTK7, PTPMT1, PTPRM, PTPRZ1, PYGM, RAB9A, RAB9B, RABGGTA, RBM20, RBP7, RERE, RGCC, RIC1, RILP, SBNO1, SDHA, SELENON, SELENOW, SENP2, SENP8, SERPINE1, SETD9, SH3BGR, SHROOM1, SIRT1, SLC12A7, SLC1A3, SLC25A20, SLC25A3, SLC25A4, SLC38A7, SLC71A2, SLC8A1, SMC2, SMTN, SMYD1, SMYD2, SOD1, SORBS1, SORBS2, SPAG7, SPG7, SPHKAP, SPNS1, STAMBPL1, STRBP, SUCLA2, SUCLG1, SYNPO2, SYPL2, TATDN1, TENM2, TIGAR, TIMM44, TIMM8B, TIMMDC1, TJP2, TMCO4, TMEM143, TMEM65, TMEM88, TMUB2, TNNC1, TNNI3, TNNT2, TNRC6B, TOM1L2, TPM1, TPP1, TRIM23, TRIM72, TRMU, TTN, TUBB3, TUFM, UBE2G1, UCHL3, UNG, UQCC6, UQCRC1, UQCRC2, UQCRFS1, UQCRH, UTP25, VWA8, WARS1, WDR11, WDR62, WDSUB1, WIPI1, XIRP2, XPO4, ZNF622

Column: 41467_2017_1747_MOESM7_ESM.xlsx-Ventricular_region-Unnamed_3
Caption: ventricles (Fig. 4a). As expected, mitochondrial proteins were more abundant in ventricles (p < 10−1**5**)  Supplementary Data 5
Genes (374): AAK1, AASS, ABCB6, ABCB7, ABHD10, ACAA1, ACAA2, ACAD10, ACADS, ACADVL, ACAT1, ACBD5, ACO1, ACO2, ACOT11, ACOT8, ACOX1, ACSL1, ACSS1, ACSS3, ACTC1, ACTN2, ACTN3, ADCY9, ADH5, ADPRHL1, AFG3L2, AK4, ALDH5A1, ANKRD2, ANKRD28, ANXA3, ARSB, ARVCF, ATP11A, ATP1A3, ATP5F1A, ATP5F1B, ATP5PD, ATP5PF, ATP7A, AUH, BCAT2, BCKDHB, BCKDK, BCL2L13, BDH1, BID, BSG, BTNL9, C1QBP, C6orf136, CA4, CAP2, CARNS1, CD300LG, CD40, CDH2, CEBPB, CEBPZ, CES2, CFL2, CHCHD1, CHCHD3, CHCHD7, CHN1, CIAO2B, CKM, CKMT2, CLIC5, CLPX, COMTD1, COQ10A, COQ8A, COX4I1, COX6B1, CPT1C, CPT2, CPVL, CRISPLD1, CS, CTNNA1, CTNNA2, CTNNA3, CTNNB1, CTSD, CUTC, CYB5R1, CYC1, DBI, DBT, DCXR, DDX47, DECR1, DHODH, DHTKD1, DLAT, DLD, DNAJA3, DOCK11, DOCK8, DPYSL4, DSP, DVL1, ECH1, ECHDC2, ECI2, ECSIT, EGFLAM, ENO3, EPB41L2, EPDR1, ETFA, ETFB, ETFDH, F3, FABP3, FABP6, FAM78A, FASTKD1, FASTKD2, FASTKD5, FDX1, FDX2, FHL2, FHOD3, FIS1, FLNC, FLYWCH2, FN3K, FRMD5, FXYD1, GALNT7, GFM1, GGA1, GLRX2, GLUL, GMPR, GOLGA7, GON7, GOT1, GOT2, GPATCH4, GPC1, GPI, GPT, GRPEL1, GSTM2, GTF2H2, GTPBP8, GUF1, GYS1, HADH, HADHA, HADHB, HAUS3, HGSNAT, HOMER1, HRC, HSDL2, HSPA8, HSPB6, HSPB7, IAH1, IDH2, ISCA1, ISCU, IVNS1ABP, JUP, KGD4, KIDINS220, KNG1, LACTB, LCLAT1, LDAF1, LDB3, LDHB, LDHD, LETM1, LIFR, LIMCH1, LIN7B, LMO7, LONP1, LPL, LRRC39, LRRN4CL, LRSAM1, MACROD1, MAOB, MAP2, MAP3K20, MARS2, MASP1, MB, MCCC1, MCCC2, MDH1, METAP1D, METTL15, METTL2B, MIB2, MLH1, MNAT1, MPI, MRPL19, MRPL2, MRPL21, MRPL22, MRPL33, MRPL38, MRPL41, MRPL43, MRPL44, MRPL55, MRRF, MTHFS, MTMR3, MTTP, MYBPC3, MYH13, MYH7, MYL2, MYL3, MYL5, MYOM1, MYOM2, MYOM3, NAV1, NCEH1, NDEL1, NDRG4, NDUFA11, NDUFA13, NDUFA2, NDUFA5, NDUFA8, NDUFA9, NDUFAB1, NDUFB10, NDUFB3, NDUFB4, NDUFB5, NDUFB6, NDUFS1, NDUFS2, NDUFS3, NDUFS5, NDUFS6, NDUFS7, NDUFV1, NDUFV2, NFU1, NLRX1, NMNAT1, NNT, NPHP4, NSUN2, NT5DC1, NUDT6, OCIAD2, OGDH, PALMD, PARP1, PARVB, PCYT2, PDE1C, PDLIM1, PFKFB2, PFKM, PGM1, PGP, PHLDB2, PHYH, PISD, PITPNM1, PKP2, PLCL1, PLCL2, PLCXD3, PLEC, PLIN2, PLIN5, POMGNT1, PPFIBP1, PPTC7, PRKAG1, PRODH, PTK7, PTPMT1, PTPRM, PTPRZ1, PYGM, RAB9A, RAB9B, RABGGTA, RBM20, RBP7, RERE, RILP, SBNO1, SDHA, SELENON, SELENOW, SENP2, SENP8, SERPINE1, SH3BGR, SHROOM1, SIRT1, SLC12A7, SLC1A3, SLC25A20, SLC25A3, SLC25A4, SLC38A7, SLC71A2, SLC8A1, SMC2, SMTN, SMYD1, SMYD2, SOD1, SORBS1, SORBS2, SPAG7, SPG7, SPHKAP, SPNS1, STAMBPL1, STRBP, SUCLA2, SUCLG1, SYNPO2, SYPL2, TATDN1, TIMM44, TIMM8B, TJP2, TMCO4, TMEM143, TMEM65, TMEM88, TMUB2, TNNC1, TNNI3, TNNT2, TNRC6B, TOM1L2, TPM1, TPP1, TRIM23, TRIM72, TRMU, TTN, TUBB3, TUFM, UBE2G1, UCHL3, UNG, UQCC6, UQCRC1, UQCRC2, UQCRFS1, UQCRH, UTP25, WARS1, WDR11, WDR62, WDSUB1, WIPI1, XIRP2, XPO4, ZNF622

Column: 41467_2017_1747_MOESM7_ESM.xlsx-Atrial_region-Gene_names
Caption: ventricles (Fig. 4a). As expected, mitochondrial proteins were more abundant in ventricles (p < 10−1**5**)  Supplementary Data 5
Genes (1154): A1BG, ABCA9, ABHD17A, ABI3BP, ACADL, ACLY, ACOT7, ACOT9, ACOX3, ACP6, ACSF2, ACTA2, ACTG1, ACTN1, ACTN4, ADAM15, ADAMTSL2, ADAMTSL4, ADD1, ADD3, ADH1B, ADH1C, ADH6, ADIRF, AEBP1, AFAP1L2, AFM, AGO1, AGO3, AGT, AIDA, AIF1, AKAP12, AKR1A1, AKR1C2, AKR1C3, AKR1D1, ALCAM, ALDH18A1, ALDH1A1, ALG11, ALG2, ALOX15, AMBP, AMPD3, ANG, ANGEL1, ANGPTL2, ANGPTL4, ANKRD1, ANKRD13A, ANO10, ANPEP, ANXA1, ANXA2, ANXA4, ANXA5, AOC3, AOX1, AP1B1, AP1G1, AP1G2, AP2A1, AP2A2, AP2B1, AP2M1, AP3B1, AP3M2, APCS, APLP2, APMAP, APOA2, APOA4, APOC1, APOC3, APOE, APOH, APOLD1, APOM, APP, ARCN1, ARF4, ARFIP1, ARHGAP1, ARHGAP24, ARHGAP4, ARHGEF10, ARHGEF17, ARHGEF25, ARHGEF40, ARID1B, ARL1, ARMC8, ARMCX3, ARPC5, ART4, ASAP1, ASB1, ASNSD1, ASPG, ASPN, ATAD2, ATE1, ATG16L1, ATP11B, ATP2B4, ATP6V0A1, ATP6V1A, ATP6V1D, ATP6V1G2, AVIL, AVL9, AZGP1, B2M, B3GAT3, B4GALT4, B4GALT5, BAG6, BDH2, BGN, BIN3, BLOC1S1, BLOC1S4, BLOC1S5, BMP2K, BRD3, BRI3BP, BRMS1L, BTD, BUD31, C16orf46, C17orf58, C18orf32, C1QB, C1R, C1RL, C1S, C1orf198, C2, C2CD2, C3, C4A, C4B, C5, C6, C8A, C8B, C8G, C9, CA13, CA3, CA5B, CAB39L, CACNA2D2, CACNA2D3, CADM1, CADM2, CADM3, CADPS, CALB2, CALD1, CAMK1, CAMK1D, CAND1, CAP1, CAPG, CAPN3, CAPN5, CARD9, CASK, CASP3, CASTOR2, CASZ1, CAVIN2, CBR3, CCDC134, CCDC71L, CCN2, CCNK, CCPG1, CCT4, CCT5, CCT7, CCT8, CD109, CD14, CD200, CD248, CD34, CD44, CD47, CD63, CD9, CD99, CDC42EP3, CDH11, CDH19, CDK9, CDKL5, CELSR2, CENPV, CEP290, CES1, CETN2, CFB, CFD, CFH, CFHR1, CFI, CHAMP1, CHFR, CHGB, CHL1, CHRD, CHST14, CKAP4, CKMT1A, CLCC1, CLCN6, CLEC3B, CLN5, CLSTN1, CLTA, CLTC, CLU, CMAS, CNN1, CNP, CNPY4, CNTFR, CNTN3, COG1, COG3, COG7, COL12A1, COL14A1, COL16A1, COL18A1, COL1A1, COL1A2, COL21A1, COL2A1, COL3A1, COL4A3, COL5A1, COL5A2, COL5A3, COL6A1, COL6A2, COL6A3, COL6A6, COL8A1, COL8A2, COLEC12, COLGALT2, COMP, COPB2, COPE, COPS7B, COPS9, CORIN, CORO1C, COTL1, CP, CPB2, CPN1, CPNE8, CREBBP, CRIP1, CRIP2, CRLF1, CRTAC1, CSK, CSPG4, CSRP1, CST3, CTBP2, CXCL12, CYBRD1, CYP20A1, CYP27A1, CYP7B1, DAAM1, DAG1, DAPK2, DBN1, DCAKD, DCLK1, DCN, DCP1A, DDAH1, DDAH2, DDI2, DDR2, DDX18, DEGS1, DENND4C, DESI1, DGKZ, DHRS7B, DHX40, DIPK2A, DKK3, DNAJB1, DNAJB11, DNAJC13, DNAJC3, DNAJC5, DNAJC6, DOLPP1, DPT, DPYD, DPYSL2, DPYSL3, DSC1, DTWD2, DYNC1LI2, DYNLRB1, EBF2, EBP, ECE1, ECM1, EEA1, EEF1A1, EEF1B2, EEF1D, EEF1E1, EEF1G, EFEMP1, EFEMP2, EIF2AK2, ELN, EMID1, EMILIN1, EML4, ENAH, ENG, ENTPD1, EOGT, EP300, EP400, EPB41L1, EPB41L3, EPS15, EPS15L1, EPS8, EPX, ERBB2, ERBIN, ERG28, ERLEC1, ERP44, ESYT1, EXOC2, EXOC3, EXOC4, EXOC5, EXOC6B, EXOC7, EXOC8, EXT1, F10, F11, F12, F5, F7, F8A1, FAAH, FABP1, FAF2, FAM114A1, FAM3C, FARP1, FARP2, FAS, FASN, FBLN1, FBLN2, FBLN5, FBN1, FBXO2, FCGRT, FCN2, FCSK, FERMT3, FGA, FGF12, FGL2, FHAD1, FHDC1, FHIP2B, FHOD1, FIBIN, FIP1L1, FITM1, FKBP10, FKBP15, FKBP7, FLNA, FMOD, FMR1, FN1, FRMD8, FRYL, FSCN1, FTL, FXYD6, FYCO1, G6PD, GALNS, GALNT1, GAR1, GAS7, GATD1, GATM, GBA1, GBA2, GCA, GDPD1, GGA2, GGA3, GGPS1, GHDC, GID8, GJA5, GLG1, GLIPR2, GLYR1, GMDS, GMPPB, GNAI3, GNAO1, GNB5, GNG8, GNL3, GNL3L, GNPDA2, GOLGA2, GOLGA3, GP1BA, GP6, GPC4, GPLD1, GPM6B, GPN3, GPS2, GPSM1, GPX3, GPX8, GRB10, GRIPAP1, GSTT1, GSTT2B, GTPBP3, GUK1, GULP1, GXYLT1, H1-1, HAAO, HABP2, HAPLN1, HDAC10, HDAC2, HERC1, HERC4, HGS, HIP1R, HK1, HLA-A, HLA-DRB4, HM13, HMCES, HMGB2, HMGN5, HNRNPA0, HNRNPC, HNRNPD, HNRNPH1, HNRNPK, HNRNPLL, HPX, HRG, HSD17B12, HSD17B7, HSF1, HSP90B1, HSPA2, HSPB2, HSPB3, HVCN1, HYCC1, ICA1, IDUA, IFFO1, IFIT5, IGFALS, IGFBP2, IGFBP3, IGFBP5, IGLL1, IGLL5, IKBKB, IL17D, ILF3, IMMT, INF2, INHBC, INHBE, INPP1, IPO11, IQGAP1, IQGAP2, ISLR, ISOC2, ITCH, ITFG1, ITGA11, ITGA4, ITGB2, ITGB4, ITGB5, ITIH1, ITIH2, ITIH3, ITIH4, ITLN1, ITPRIP, ITSN1, ITSN2, IWS1, KATNA1, KCNK1, KCTD12, KCTD21, KDM5B, KDSR, KIAA1671, KIF13A, KIF13B, KIF1A, KIFAP3, KLHL22, KLKB1, KMT2A, KNG1, KRT18, KRT19, KTN1, L1CAM, LAMA3, LAMA5, LBP, LDAH, LECT2, LGALSL, LGI4, LGR6, LHPP, LILRB5, LMF1, LMNA, LMNB2, LMOD1, LMTK2, LOX, LOXL1, LPAR1, LPCAT2, LPGAT1, LPP, LRP1, LSAMP, LSM14A, LTBP1, LTBP2, LTBP3, LTBP4, LUM, LUZP1, LYN, LYVE1, LYZ, LZTFL1, MAGED2, MAGI1, MAMDC2, MAN1B1, MAN2A1, MAN2C1, MANF, MAP1A, MAP1B, MAP1LC3B, MAP1S, MAP6, MAP7D1, MAPK1, MAPKBP1, MATN2, MBD1, MBOAT7, MCAM, MCMBP, MCRIP1, MCTP2, MCU, MDN1, ME1, MED1, MED12, MED20, MED25, MELTF, MEST, MFAP4, MFAP5, MFGE8, MFNG, MGARP, MGAT5, MICU2, MID1, MINDY1, MLEC, MLKL, MMP19, MMP2, MMP23B, MOCS2, MORC3, MOXD1, MPRIP, MPZ, MPZL3, MRC1, MRC2, MRTFB, MSH3, MSRB3, MTA1, MTCH2, MTCL1, MTCL2, MTHFR, MTMR1, MTMR2, MTO1, MUSTN1, MVD, MVP, MXRA7, MXRA8, MYADM, MYBPHL, MYCBP2, MYDGF, MYH11, MYH14, MYH4, MYH6, MYL4, MYL6, MYL7, MYL9, MYLK, MYO1D, MYO6, MYOC, MYOT, MYOZ1, NAP1L1, NAP1L4, NAPB, NASP, NAT14, NCALD, NCAM1, NCDN, NCKIPSD, NCOA5, NCOR2, NDE1, NDUFC1, NEB, NECAP2, NECTIN1, NELFCD, NELFE, NEO1, NES, NF2, NFIA, NFKB1, NIBAN2, NNMT, NOL7, NOMO1, NOMO2, NONO, NOP56, NPL, NPNT, NPPA, NPRL2, NPTN, NR2F2, NRBP1, NRBP2, NRCAM, NRM, NSF, NT5C, NT5C1A, NT5DC2, NT5E, NTM, NTN1, NTN4, NUCB2, NUDT1, NUDT5, NUMA1, NUP107, NUP133, NUP205, NUP214, OAT, OBSCN, ODF2, ODR4, OGDHL, OGN, OLFML1, OLFML3, OMD, OSBPL6, OTUD7B, P3H2, P4HA2, PALM2AKAP2, PAM, PAN2, PAPLN, PAPPA, PARP4, PBXIP1, PC, PCK2, PCOLCE, PCOLCE2, PCSK1N, PCSK5, PDCD11, PDIA3, PDIA4, PDK3, PDLIM3, PDLIM4, PDLIM7, PDRG1, PEF1, PGLYRP2, PGM2L1, PGRMC1, PHF10, PHGDH, PHIP, PHYHD1, PI16, PIH1D1, PKLR, PLA2G2A, PLA2G4A, PLAC9, PLAT, PLCB1, PLEK, PLG, PLOD1, PLSCR3, PLTP, PLXNA3, PLXNB1, PLXNB2, PM20D2, PNN, PNPLA8, PODN, PODNL1, POF1B, POGLUT1, POGLUT3, POGZ, POLI, POLR2G, POLR2M, PON2, POSTN, PPA2, PPBP, PPFIA1, PPIB, PPIL2, PPIL4, PPL, PPM1E, PPP1R12A, PPP1R21, PPP2R3B, PPP2R5A, PRDX1, PRDX4, PRELP, PRKAG2, PRKAR1B, PRKCD, PRKCI, PRKD1, PRKG1, PRKG2, PROM1, PROS1, PRPF38B, PRPH, PRRC2C, PRSS23, PRX, PSMD13, PSMD3, PSMD7, PTDSS2, PTGFRN, PTGIS, PTGS1, PTPN11, PUF60, PUM1, PUSL1, PXDNL, PYCARD, PYGL, QPCT, QPRT, QSOX1, QTRT2, RAB11B, RAB11FIP1, RAB11FIP5, RAB23, RAB2B, RAB32, RAB34, RAB6A, RAB7B, RAB8A, RAB8B, RABGAP1L, RABL2B, RAD50, RANGAP1, RAPH1, RARRES2, RASA1, RBCK1, RBM10, RBM25, RBM27, RBM28, RBM39, RBP1, RCBTB2, RCN3, RECK, REPS2, RFC5, RGS19, RHEB, RHOB, RHOBTB3, RING1, RIPK1, RNASE2, RNASEH2A, RNF141, RNF170, RNF181, RNF31, RNF40, RNMT, ROCK2, ROR1, ROR2, RPA1, RPA2, RPE, RPL13A, RPL27, RPL3, RPL32, RPN1, RRBP1, RREB1, RTN1, RTN3, RTN4, RUFY1, S100A10, S100A13, S100A4, S100B, SAMHD1, SASH1, SBF1, SBF2, SBK2, SBK3, SCAF8, SCARA5, SCD, SCRN1, SCYL2, SDC2, SDC4, SDF4, SEC22B, SEC24D, SEC31A, SEC63, SELENOM, SELENOP, SERAC1, SERPINA10, SERPINA3, SERPINA4, SERPINA5, SERPINA6, SERPINA7, SERPINB1, SERPINB2, SERPINB6, SERPINB9, SERPINC1, SERPIND1, SERPINE2, SERPINF1, SERPINF2, SERPING1, SERPINH1, SETX, SFRP1, SFXN3, SGCE, SGSM1, SH3BGRL, SHE, SHMT1, SIGMAR1, SIL1, SIRPA, SLC25A21, SLC25A26, SLC25A40, SLC30A5, SLC44A2, SLFN5, SLIT3, SLTM, SMARCAL1, SMARCC2, SMC4, SMC6, SMIM1, SMU1, SNAP25, SND1, SNRNP40, SNTB2, SNW1, SNX21, SNX8, SNX9, SOD3, SORBS1, SORBS3, SPCS2, SPECC1, SPEN, SPON1, SPTBN4, SRGAP2, SRM, SRP14, SRP72, SRPX, SRPX2, SRSF10, SRSF2, SRXN1, SSBP1, SSH3, ST3GAL6, STAB1, STAMBP, STARD3NL, STAT4, STAT5A, STAT5B, STAT6, STING1, STIP1, STON1-GTF2A1L, STX1A, SUN1, SUPT4H1, SURF4, SUSD2, SYN1, SYN2, SYNC, SYNE2, SYNE3, SYNGR1, SYNGR3, SYNJ1, SYNJ2, SYT1, TAGLN, TAPBPL, TARBP1, TBC1D1, TBC1D2, TBC1D24, TBL2, TBX5, TBXAS1, TCEA3, TCEAL3, TCF25, TCP1, TEAD1, TECR, TEX2, TGFBI, TGFBRAP1, TGM2, THBS1, THBS3, THUMPD1, THY1, TIA1, TIMM10B, TIMM9, TK2, TKT, TLN1, TLR3, TM6SF1, TMED3, TMEM119, TMEM127, TMEM131L, TMEM160, TMEM182, TMEM214, TMEM245, TMEM40, TMEM43, TMEM63B, TMEM69, TMOD2, TMOD3, TMPPE, TMSB4X, TMT1B, TNC, TNNI1, TNPO2, TNS3, TNXB, TOGARAM2, TOMM20, TOMM5, TOR1AIP1, TOR1AIP2, TOR2A, TP53BP1, TP53I11, TPM3, TPM4, TPP2, TPPP3, TRAPPC2, TRDN, TRIM16, TRIM25, TRIP12, TRIP6, TSPAN7, TSPAN8, TSPYL5, TSTD1, TTC13, TTC7B, TUBB3, TUBB4A, TUBB6, TXNIP, TXNRD1, UAP1, UBE2G2, UBQLN2, UBTF, UBXN4, UCHL1, UFSP2, UGDH, UNC13D, UNKL, URB1, USP25, USP38, UTRN, VAMP8, VASN, VAT1, VAV1, VCAN, VIM, VPS13A, VPS33B, VSIG4, VSNL1, VTN, VWA5A, VWF, WASHC2C, WDR37, WDR6, WDR7, WFS1, WIPI2, WNK1, WNK2, WNT2B, WNT9B, XPO5, YAP1, YTHDC1, YWHAB, ZFAND1, ZNF207, ZNF326, ZNF346, ZNF804B

Column: 41467_2017_1747_MOESM7_ESM.xlsx-Atrial_region-Unnamed_3
Caption: ventricles (Fig. 4a). As expected, mitochondrial proteins were more abundant in ventricles (p < 10−1**5**)  Supplementary Data 5
Genes (1114): A1BG, ABCA9, ABI3BP, ACADL, ACLY, ACOT7, ACOT9, ACOX3, ACP6, ACSF2, ACTA2, ACTG1, ACTN1, ACTN4, ADAM15, ADAMTSL2, ADAMTSL4, ADD1, ADD3, ADH1B, ADH1C, ADH6, AEBP1, AFAP1L2, AFM, AGT, AIDA, AIF1, AKAP12, AKR1A1, AKR1C2, AKR1C3, AKR1D1, ALCAM, ALDH18A1, ALDH1A1, ALG11, ALG2, ALOX15, AMBP, AMPD3, ANG, ANGEL1, ANGPTL2, ANGPTL4, ANKRD1, ANKRD13A, ANO10, ANPEP, ANXA1, ANXA2, ANXA4, ANXA5, AOC3, AOX1, AP1B1, AP1G1, AP1G2, AP2A1, AP2A2, AP2B1, AP2M1, AP3B1, AP3M2, APCS, APLP2, APOA2, APOA4, APOC1, APOC3, APOE, APOH, APOLD1, APOM, APP, ARCN1, ARF4, ARFIP1, ARHGAP1, ARHGAP24, ARHGAP4, ARHGEF10, ARHGEF17, ARHGEF25, ARHGEF40, ARID1B, ARL1, ARMC8, ARMCX3, ARPC5, ART4, ASAP1, ASB1, ASNSD1, ASPG, ASPN, ATAD2, ATE1, ATG16L1, ATP11B, ATP2B4, ATP6V0A1, ATP6V1A, ATP6V1D, ATP6V1G2, AVIL, AVL9, AZGP1, B2M, B3GAT3, B4GALT4, B4GALT5, BAG6, BDH2, BGN, BIN3, BLOC1S1, BMP2K, BRD3, BRI3BP, BRMS1L, BTD, BUD31, C16orf46, C17orf58, C18orf32, C1QB, C1R, C1RL, C1S, C1orf198, C2, C2CD2, C3, C4A, C4B, C5, C6, C8A, C8B, C8G, C9, CA13, CA3, CA5B, CAB39L, CACNA2D2, CACNA2D3, CADM1, CADM2, CADM3, CADPS, CALB2, CALD1, CAMK1, CAMK1D, CAND1, CAP1, CAPG, CAPN3, CAPN5, CARD9, CASK, CASP3, CASZ1, CAVIN2, CBR3, CCDC134, CCN2, CCNK, CCPG1, CCT4, CCT5, CCT7, CCT8, CD109, CD14, CD200, CD248, CD34, CD44, CD47, CD63, CD9, CD99, CDC42EP3, CDH11, CDH19, CDK9, CDKL5, CELSR2, CENPV, CEP290, CES1, CETN2, CFB, CFD, CFH, CFHR1, CFI, CHFR, CHGB, CHL1, CHRD, CHST14, CKAP4, CKMT1A, CLCC1, CLCN6, CLEC3B, CLN5, CLSTN1, CLTA, CLTC, CLU, CMAS, CNN1, CNP, CNPY4, CNTFR, CNTN3, COG1, COG3, COG7, COL12A1, COL14A1, COL16A1, COL18A1, COL1A1, COL1A2, COL21A1, COL2A1, COL3A1, COL4A3, COL5A1, COL5A2, COL5A3, COL6A1, COL6A2, COL6A3, COL6A6, COL8A1, COL8A2, COLEC12, COMP, COPB2, COPE, COPS7B, COPS9, CORIN, CORO1C, COTL1, CP, CPB2, CPN1, CPNE8, CREBBP, CRIP1, CRIP2, CRLF1, CRTAC1, CSK, CSPG4, CSRP1, CST3, CTBP2, CXCL12, CYBRD1, CYP20A1, CYP27A1, CYP7B1, DAAM1, DAG1, DAPK2, DBN1, DCAKD, DCLK1, DCN, DCP1A, DDAH1, DDAH2, DDI2, DDR2, DDX18, DEGS1, DENND4C, DGKZ, DHRS7B, DHX40, DIPK2A, DKK3, DNAJB1, DNAJB11, DNAJC13, DNAJC3, DNAJC5, DNAJC6, DOLPP1, DPT, DPYD, DPYSL2, DPYSL3, DSC1, DTWD2, DYNC1LI2, DYNLRB1, EBF2, EBP, ECE1, ECM1, EEA1, EEF1A1, EEF1B2, EEF1D, EEF1E1, EEF1G, EFEMP1, EFEMP2, EIF2AK2, ELN, EMID1, EMILIN1, EML4, ENAH, ENG, ENTPD1, EP300, EP400, EPB41L1, EPB41L3, EPS15, EPS15L1, EPS8, EPX, ERBB2, ERBIN, ERG28, ERLEC1, ERP44, ESYT1, EXOC2, EXOC3, EXOC4, EXOC5, EXOC6B, EXOC7, EXOC8, EXT1, F10, F11, F12, F5, F7, F8A1, FAAH, FABP1, FAF2, FAM114A1, FAM3C, FARP1, FARP2, FAS, FASN, FBLN1, FBLN2, FBLN5, FBN1, FBXO2, FCGRT, FCN2, FCSK, FERMT3, FGA, FGF12, FGL2, FHAD1, FHDC1, FHIP2B, FHOD1, FIBIN, FIP1L1, FITM1, FKBP10, FKBP15, FKBP7, FLNA, FMOD, FMR1, FN1, FRMD8, FRYL, FSCN1, FTL, FXYD6, FYCO1, G6PD, GALNS, GALNT1, GAR1, GAS7, GATD1, GATM, GBA1, GBA2, GCA, GDPD1, GGA2, GGA3, GGPS1, GHDC, GJA5, GLG1, GLIPR2, GLYR1, GMDS, GMPPB, GNAI3, GNAO1, GNB5, GNG8, GNL3, GNL3L, GNPDA2, GOLGA2, GOLGA3, GP1BA, GP6, GPC4, GPLD1, GPM6B, GPN3, GPS2, GPSM1, GPX3, GPX8, GRB10, GRIPAP1, GSTT1, GTPBP3, GUK1, GULP1, GXYLT1, H1-1, HAAO, HABP2, HAPLN1, HDAC10, HDAC2, HERC1, HERC4, HGS, HIP1R, HK1, HLA-A, HLA-DRB4, HM13, HMGB2, HMGN5, HNRNPA0, HNRNPC, HNRNPD, HNRNPH1, HNRNPK, HPX, HRG, HSD17B12, HSD17B7, HSF1, HSP90B1, HSPA2, HSPB2, HSPB3, HVCN1, HYCC1, ICA1, IDUA, IFFO1, IFIT5, IGFALS, IGFBP2, IGFBP3, IGFBP5, IGLL1, IKBKB, IL17D, ILF3, IMMT, INF2, INHBC, INHBE, INPP1, IPO11, IQGAP1, IQGAP2, ISLR, ISOC2, ITCH, ITFG1, ITGA11, ITGA4, ITGB2, ITGB4, ITGB5, ITIH1, ITIH2, ITIH3, ITIH4, ITLN1, ITPRIP, ITSN1, ITSN2, IWS1, KATNA1, KCNK1, KCTD12, KCTD21, KDM5B, KDSR, KIAA1671, KIF13A, KIF13B, KIF1A, KIFAP3, KLHL22, KLKB1, KNG1, KRT18, KRT19, KTN1, L1CAM, LAMA3, LAMA5, LBP, LDAH, LECT2, LGI4, LGR6, LHPP, LILRB5, LMF1, LMNA, LMNB2, LMOD1, LMTK2, LOX, LOXL1, LPAR1, LPCAT2, LPGAT1, LPP, LRP1, LSAMP, LSM14A, LTBP1, LTBP2, LTBP3, LTBP4, LUM, LUZP1, LYN, LYVE1, LYZ, LZTFL1, MAGED2, MAGI1, MAMDC2, MAN1B1, MAN2A1, MAN2C1, MANF, MAP1A, MAP1B, MAP1LC3B, MAP1S, MAP6, MAP7D1, MAPK1, MAPKBP1, MATN2, MBD1, MBOAT7, MCAM, MCMBP, MCRIP1, MCTP2, MDN1, ME1, MED1, MED12, MED20, MED25, MELTF, MEST, MFAP4, MFAP5, MFGE8, MFNG, MGAT5, MID1, MINDY1, MLEC, MLKL, MMP19, MMP2, MMP23B, MOCS2, MORC3, MOXD1, MPRIP, MPZ, MPZL3, MRC1, MRC2, MRTFB, MSH3, MSRB3, MTA1, MTCH2, MTHFR, MTMR1, MTMR2, MTO1, MUSTN1, MVD, MVP, MXRA7, MXRA8, MYADM, MYBPHL, MYCBP2, MYH11, MYH14, MYH4, MYH6, MYL4, MYL6, MYL7, MYL9, MYLK, MYO1D, MYO6, MYOC, MYOT, MYOZ1, NAP1L1, NAP1L4, NAPB, NASP, NAT14, NCALD, NCAM1, NCDN, NCKIPSD, NCOA5, NCOR2, NDE1, NDUFC1, NEB, NECAP2, NECTIN1, NEO1, NES, NF2, NFIA, NFKB1, NIBAN2, NNMT, NOL7, NOMO1, NOMO2, NONO, NOP56, NPL, NPNT, NPPA, NPRL2, NPTN, NR2F2, NRBP1, NRBP2, NRCAM, NRM, NSF, NT5C, NT5C1A, NT5DC2, NT5E, NTM, NTN1, NTN4, NUDT1, NUDT5, NUMA1, NUP107, NUP133, NUP205, NUP214, OAT, OBSCN, ODF2, OGDHL, OGN, OLFML1, OLFML3, OMD, OSBPL6, OTUD7B, P3H2, P4HA2, PALM2AKAP2, PAM, PAN2, PAPLN, PAPPA, PARP4, PBXIP1, PC, PCK2, PCOLCE, PCOLCE2, PCSK1N, PCSK5, PDCD11, PDIA3, PDIA4, PDK3, PDLIM3, PDLIM4, PDLIM7, PDRG1, PEF1, PGLYRP2, PGM2L1, PGRMC1, PHF10, PHGDH, PHIP, PHYHD1, PI16, PIH1D1, PKLR, PLA2G2A, PLA2G4A, PLAC9, PLAT, PLCB1, PLEK, PLG, PLOD1, PLSCR3, PLTP, PLXNA3, PLXNB1, PLXNB2, PM20D2, PNN, PNPLA8, PODN, PODNL1, POF1B, POGLUT1, POGLUT3, POGZ, POLI, POLR2G, PON2, POSTN, PPA2, PPBP, PPFIA1, PPIB, PPIL2, PPIL4, PPL, PPM1E, PPP1R12A, PPP2R3B, PPP2R5A, PRDX1, PRDX4, PRELP, PRKAG2, PRKAR1B, PRKCD, PRKCI, PRKD1, PRKG1, PRKG2, PROM1, PROS1, PRPF38B, PRPH, PRRC2C, PRSS23, PRX, PSMD13, PSMD3, PSMD7, PTDSS2, PTGFRN, PTGIS, PTGS1, PTPN11, PUF60, PUM1, PUSL1, PXDNL, PYCARD, PYGL, QPCT, QPRT, QSOX1, QTRT2, RAB11B, RAB11FIP1, RAB11FIP5, RAB23, RAB2B, RAB32, RAB34, RAB6A, RAB7B, RAB8A, RAB8B, RABGAP1L, RABL2B, RAD50, RANGAP1, RAPH1, RARRES2, RASA1, RBCK1, RBM10, RBM25, RBM27, RBM28, RBM39, RBP1, RCBTB2, RCN3, RECK, REPS2, RFC5, RGS19, RHEB, RHOB, RHOBTB3, RING1, RIPK1, RNASE2, RNASEH2A, RNF141, RNF170, RNF181, RNF31, RNF40, RNMT, ROCK2, ROR1, ROR2, RPA1, RPA2, RPE, RPL13A, RPL27, RPL3, RPL32, RPN1, RRBP1, RREB1, RTN1, RTN3, RTN4, RUFY1, S100A10, S100A13, S100A4, S100B, SAMHD1, SASH1, SBF1, SBF2, SBK2, SCAF8, SCARA5, SCD, SCRN1, SCYL2, SDC2, SDC4, SDF4, SEC22B, SEC24D, SEC31A, SEC63, SELENOM, SELENOP, SERAC1, SERPINA10, SERPINA3, SERPINA4, SERPINA5, SERPINA6, SERPINA7, SERPINB1, SERPINB2, SERPINB6, SERPINB9, SERPINC1, SERPIND1, SERPINE2, SERPINF1, SERPINF2, SERPING1, SERPINH1, SETX, SFRP1, SFXN3, SGCE, SGSM1, SH3BGRL, SHE, SHMT1, SIGMAR1, SIL1, SIRPA, SLC25A21, SLC25A26, SLC25A40, SLC30A5, SLC44A2, SLFN5, SLIT3, SLTM, SMARCAL1, SMARCC2, SMC4, SMC6, SMU1, SNAP25, SND1, SNRNP40, SNTB2, SNW1, SNX21, SNX8, SNX9, SOD3, SORBS1, SORBS3, SPCS2, SPECC1, SPEN, SPON1, SPTBN4, SRGAP2, SRM, SRP14, SRP72, SRPX, SRPX2, SRSF10, SRSF2, SRXN1, SSBP1, SSH3, ST3GAL6, STAB1, STAMBP, STARD3NL, STAT4, STAT5A, STAT5B, STAT6, STING1, STIP1, STX1A, SUN1, SUPT4H1, SURF4, SUSD2, SYN1, SYN2, SYNC, SYNE2, SYNGR1, SYNGR3, SYNJ1, SYNJ2, SYT1, TAGLN, TAPBPL, TARBP1, TBC1D1, TBC1D2, TBC1D24, TBL2, TBX5, TBXAS1, TCEA3, TCEAL3, TCF25, TCP1, TEAD1, TECR, TEX2, TGFBI, TGFBRAP1, TGM2, THBS1, THBS3, THUMPD1, THY1, TIA1, TIMM9, TK2, TKT, TLN1, TLR3, TM6SF1, TMED3, TMEM119, TMEM127, TMEM131L, TMEM160, TMEM182, TMEM214, TMEM40, TMEM43, TMEM63B, TMEM69, TMOD2, TMOD3, TMSB4X, TMT1B, TNC, TNNI1, TNPO2, TNS3, TNXB, TOGARAM2, TOMM20, TOMM5, TOR1AIP1, TOR1AIP2, TOR2A, TP53BP1, TP53I11, TPM3, TPM4, TPP2, TPPP3, TRAPPC2, TRDN, TRIM16, TRIM25, TRIP12, TRIP6, TSPAN7, TSPAN8, TSPYL5, TSTD1, TTC13, TTC7B, TUBB3, TUBB6, TXNIP, TXNRD1, UAP1, UBE2G2, UBQLN2, UBTF, UBXN4, UCHL1, UFSP2, UGDH, UNC13D, UNKL, URB1, USP25, USP38, UTRN, VAMP8, VASN, VAT1, VAV1, VCAN, VIM, VPS13A, VPS33B, VSIG4, VSNL1, VTN, VWA5A, VWF, WASHC2C, WDR37, WDR6, WDR7, WFS1, WIPI2, WNK1, WNK2, WNT2B, WNT9B, XPO5, YAP1, YTHDC1, YWHAB, ZFAND1, ZNF207, ZNF326, ZNF346, ZNF804B

Column: 41467_2017_1747_MOESM6_ESM.xlsx-Seminlunar_Valves_only-Gene_names
Caption: and only identified in one of the two regions that we compared (Supplementary Data **4**)  Supplementary Data 4
Genes (176): ABCB11, ACTBL2, ACTG2, ADCK1, ANXA4, AP1S2, APOL6, ARHGEF25, ARMC5, ASPH, ATF7, ATP13A2, ATP2B4, ATP8A1, ATP8B2, ATRIP, BBC3, BCL2L1, BICD1, BRD1, C10orf90, C18orf32, C1GALT1C1, CA12, CASQ1, CHPF2, CHPT1, CHRM2, CHTOP, CMC4, CNN3, CNOT6L, CNTN3, CNTN4, COA1, CORO6, COX14, CSNK1E, CXCL16, DCD, DCTN5, DENND5B, DNAJC17, DNM2, DOCK6, DUS2, DUT, ENDOG, FAM120C, FHAD1, FLII, FLNC, FRMD3, FRMD5, FXYD1, FZD6, GANAB, GFER, GIMAP7, GLMP, GNAL, GNG8, GNL3L, GPS2, HDAC5, HIGD1A, HLA-DQB1, HLA-F, HMCES, HPCAL4, HSPA1L, IFFO1, IL33R, IMMT, INPP5B, JUND, KDM3A, KIF20B, KIFAP3, LGI2, LMO7, LMOD3, LONRF2, LSM10, LYST, MALSU1, MCEMP1, MCOLN1, MCTP2, MGST2, MIEF2, MKKS, MLF1, MLIP, MRM2, MRPL21, MRPL35, MRPS18C, MTCL1, MTFMT, MTHFD2L, MYCT1, MYH8, MYL7, MYZAP, MZT1, NEMP1, NHERF2, NNT, NRDE2, NSUN4, NSUN6, NTRK3, NXT2, PCP2, PDCD6IP, PECAM1, PF4, PFKFB4, PLPP7, POLI, PPIA, RAB3A, RABAC1, RAD54L2, RBP2, RELN, RETN, RETREG1, RGS14, RILP, RMP64, RNLS, RPP14, RYR1, SELP, SFRP5, SGSM1, SH2D3C, SIPA1L3, SMARCAL1, SMC5, SMURF2, SORBS1, SORBS2, SP140L, SSR3, SVIL, SYNE1, SYNM, TAMM41, TBX18, TFB1M, TMCO4, TMEM182, TMEM186, TNFRSF1A, TOX4, TPX2, TRAPPC5, TRIM63, TRIM72, TRIP12, TRMU, TTC39A, TTN, TUBB3, TUFT1, TWSG1, UQCC6, WRN, ZBED1, ZCCHC24, ZDHHC3, ZFHX4, ZHX1

Column: 41467_2017_1747_MOESM6_ESM.xlsx-Atrioventricular_Valves_only-Gene_names
Caption: and only identified in one of the two regions that we compared (Supplementary Data **4**)  Supplementary Data 4
Genes (171): ABHD14A-ACY1, ACKR1, ADAM23, ADARB1, AGGF1, ANK1, ANKRD27, ANLN, AP1M1, AP4B1, ARHGAP23, ARID4A, ARMC6, ASNSD1, ATP6V0C, ATRAID, BRD9, BTBD10, CACNA2D1, CACNB2, CBLB, CCDC186, CELSR2, CMKLR1, COX11, CUEDC1, CYP4F3, DCAF1, DCUN1D2, DLGAP5, DMD, DNAJC16, DOCK8, DR1, DRAM2, DSC3, DYNLL2, EIF4E2, EP400, ERCC6, ERO1B, ETFRF1, EVC2, FAM171A2, FAM180B, FAM184B, FAM241A, FAM78A, FASTKD5, FDX2, GDPD5, GORAB, GPR180, GRIA3, GUCY1A2, HLA-A, HOMER2, HPSE2, IDH3B, INHBA, ITGA10, ITGA7, ITGB1BP1, KCNMB1, KGD4, KIAA0319L, KIAA1671, KIF23, LARGE1, LIFR, LIN7B, LMBRD1, LRIG3, LSM14B, MAP3K3, MAPKBP1, MEF2A, MICU3, MKLN1, MRPL18, MRPS11, MRPS12, MRPS21, MSANTD2, MT-ND3, MYH11, MYL6, MYLK, NAF1, NAIP, NAPB, NCAM1, NDUFA1, NDUFB2, NOSIP, NPTX1, NPY, NSA2, NUS1, OGFOD3, OSBP2, OSGEPL1, OXNAD1, PDF, PHF20L1, PHRF1, PLEC, PLEKHA2, POTEF, PPDPF, PPP1R3D, PPP1R3G, PPP2R1B, QSER1, RAB3B, RAMAC, RARS2, RASGRP2, RBMS3, RBP7, RECQL5, REEP2, RFLNB, RGS19, RGS3, RNASE1, RNF146, RPS6KA5, RPUSD2, RTN3, SFXN4, SLC35B2, SLC39A13, SLC39A3, SLC39A9, SLC7A11, SMNDC1, SNAP91, SNCB, SORBS2, SPAG1, SPON2, SRFBP1, SSH2, STAMBPL1, STARD7, SUZ12, SYNPO2, SYNPO2L, SYPL2, SYTL2, TAL1, TENM2, TERF1, THEM4, TMEM230, TNNT2, TNS1, TOE1, TOMM7, TPM1, TRUB2, TSEN15, TSPAN11, TSPYL1, TXNDC15, TXNL4A, UBE2B, VMA22, WNT10B, ZNF804B

Column: 41467_2017_1747_MOESM6_ESM.xlsx-Ventricular_only-Gene_names
Caption: and only identified in one of the two regions that we compared (Supplementary Data **4**)  Supplementary Data 4
Genes (44): A1BG, ACTG1, ARFGEF3, CAAP1, CARTPT, CNN3, CNNM2, CNTN4, COL26A1, CYP4F3, CYTL1, ELAPOR2, FABP6, FAM180A, FAM20C, GAPDH, GDF6, GDPD5, GPATCH4, GPRC5C, IBTK, IL34, ITGAL, JMJD1C, KCNAB1, LSM10, MCEMP1, MOCOS, NACAD, OSBP2, PCDH12, RASSF8, RDX, RGS14, RNF113A, SEMA3A, SH2B1, SH2D3C, SIRT1, SLC71A2, SYF2, SYTL2, TRIM38, ZMYM4

Column: 41467_2017_1747_MOESM6_ESM.xlsx-Atrial_only-Gene_names
Caption: and only identified in one of the two regions that we compared (Supplementary Data **4**)  Supplementary Data 4
Genes (92): ABHD17A, ADAMTS13, AKR1C3, ALDH3A1, ANKRD26, ANKRD50, ANXA4, ASNSD1, B3GNT2, C1S, C6orf120, CCNL1, CD53, CHFR, CMKLR1, CMTM5, CNKSR2, CNTN3, CRABP1, CRISPLD2, DDB2, DGCR2, DNAAF9, DOLPP1, DPP6, EIF2AK3, ESPNL, FAM180B, FNBP1L, GFAP, GP6, GPM6B, GPS2, GSTA3, GXYLT1, HAUS7, HLA-A, HMGA2, IGLL1, INHBC, ITPR1, KATNA1, KCNK1, KCNMB1, LGI2, LIG1, LSAMP, LTBP1, MACROH2A1, MAML2, MED8, MMP8, MYLK, NAF1, NAIP, NANP, NECTIN1, NOTCH1, NOTCH4, NUS1, NYNRIN, OLFM1, PCP2, PHYHIP, PLEKHO1, PLSCR4, PPP1R1B, PRIM1, PSD3, PSTPIP1, RAB3B, RBP2, RECQL5, RERG, RGS19, SDCCAG8, SLC35A3, SMARCAL1, SNCB, SORBS1, STARD3NL, TEAD3, TGFB3, TMED3, TNFRSF1A, TRNAU1AP, TSPYL1, TWSG1, TYW1, VAV1, WNT11, WNT5B

Column: 41467_2017_1747_MOESM6_ESM.xlsx-Coronary_Arteries_only-Gene_names
Caption: and only identified in one of the two regions that we compared (Supplementary Data **4**)  Supplementary Data 4
Genes (90): A1BG, ABI3BP, ALDH3A1, ANK3, ANKRD10, APOBR, AQP4, ARFGEF3, ARSL, ATP5F1B, C12orf43, CA14, CASKIN1, CCDC102B, CD300LG, CENPI, CETN3, CNNM2, CPNE5, CUEDC2, DAO, DDX31, DLGAP5, DMAC1, DNAJC30, DPP6, ECSCR, EGR1, ERAL1, EVC2, FABP6, FAM20C, FLNC, GDPD5, GLB1L, GLMP, GPM6A, GSTA3, HOMER2, HOPX, KANK4, KATNA1, KCNJ3, KGD4, KLHDC4, LARP1B, LIPT2, LSM10, MACROD2, MAML1, MATN4, MAX, MCOLN1, MED17, MOXD1, MRPL35, MRS2, MTFMT, MYL7, NAIP, NDUFA1, NEK6, NNT, NSUN4, NSUN6, OLFML2A, PATJ, PDCD6IP, PGLYRP1, PKIA, PLPP7, PRKCG, RASSF8, RIOK2, RNF113A, RREB1, SLC18A3, SLC38A2, SLC39A9, SMC5, SNCB, STAMBPL1, STUM, SYTL2, TDP1, TIE1, TRIM36, UBTD2, USP38, WDR62

Column: 41467_2017_1747_MOESM6_ESM.xlsx-Large_Arteries_only-Gene_names
Caption: and only identified in one of the two regions that we compared (Supplementary Data **4**)  Supplementary Data 4
Genes (87): ABCB11, ARID4A, ARMC5, BAIAP2L1, BBC3, BTNL9, CARTPT, CCDC149, CCDC88C, CHPT1, CMC1, CNOT6L, COL26A1, CORIN, CSNK1E, CXCL16, DMAC2, DOLPP1, DPEP2, DYNLL2, EMCN, ETFDH, FITM2, GANAB, GLUD2, GNG8, GPR180, GREM2, ICAM2, IDH3B, IFFO1, IMMT, KDM2B, KIF14, KIFC1, LMO7, MAD2L1, MALSU1, MAP9, MIEF2, MKRN1, MLIP, MRPL32, MRPL55, MT-ND6, MYCT1, MYH11, MYLK, NDUFAB1, NIN, NPHP4, PCDH7, PDZD2, PLA2G4C, POP7, PREX2, PRKG2, PSD3, RAB29, RELN, RETREG1, RFLNB, RPP14, RTN4RL1, SBK2, SCGB1A1, SDHAF3, SDHB, SIRT1, SLC39A3, SLC7A11, SMIM8, SORBS1, ST3GAL5, SYNPO2L, TIMM22, TMED2, TRIP12, TTC39A, TTN, VEPH1, VIL1, WNT2, WRN, YJU2B, ZFHX4, ZNF579
